Paper: PMC5983678
Source: Rummagene, which extracts columns of genes from supplementary tables. Genes are given as human symbols even where the study used another organism, and not in the table's order.

Column: ijms-19-01366.nxml--GPCRs
Caption: in tumor areas after treatment with GDC-0449 [93]. These GPCR-based treatments are shown in **Table 2**  GPCR-based treatments in HCCCCR2CCR5CCR1,CCR5CXCR4CXCR7EP1EP4β2-ARETARSmo
Genes (21): ACKR3, CCR1, CCR2, CCR5, CCR6, CCR7, CCR9, CX3CR1, CXCR2, CXCR3, CXCR4, CXCR6, GPR137, GPR37, LGR5, LPAR1, LPAR3, LPAR6, PTGER1, PTGER4, XCR1

Column: ijms-19-01366.nxml--Cognate_Ligands
Caption: in tumor areas after treatment with GDC-0449 [93]. These GPCR-based treatments are shown in **Table 2**  GPCR-based treatments in HCCCCR2CCR5CCR1,CCR5CXCR4CXCR7EP1EP4β2-ARETARSmo
Genes (10): CCL2, CCL20, CCL25, CCL3, CX3CL1, CXCL12, CXCL16, CXCL5, LPA, XCL1

Column: ijms-19-01366.nxml--Targeted-GPCR
Caption: in tumor areas after treatment with GDC-0449 [93]. These GPCR-based treatments are shown in **Table 2**  GPCR-based treatments in HCCCCR2CCR5CCR1,CCR5CXCR4CXCR7EP1EP4β2-ARETARSmo
Genes (6): ACKR3, CCR2, CCR5, CXCR4, PTGER1, PTGER4
